Paper: PMC6598738
Source: Rummagene, which extracts columns of genes from supplementary tables. Genes are given as human symbols even where the study used another organism, and not in the table's order.

Column: fimmu-10-01251.nxml--MICROARRAY_DATA_FROM_HEALTHY_DONORS_FROM_NAVARRO-BARRIUSO_ET_AL_33
Caption: studied the expression of DHRS9, OS9, SPARC, ST6GAL1 and THBS1 genes. As shown in **Table 2**  Expression by microarray and qPCR of the selected genes from the protein interaction network in dendritic cells differentiated from healthy donors and multiple sclerosis patientsGeneDHRS9IL2RAOS9SPARCST6GAL1THBS1VEGFAqPCR DATA FROM HEALTHY DONORSqPCR DATA FROM MULTIPLE SCLEROSIS PATIENTS
Genes (8): CA2 CAMP CLEC5A CYP24A1 GZMB IL1R1 MAP7 MUCL1

Column: fimmu-10-01251.nxml--MICROARRAY_DATA_FROM_HEALTHY_DONORS_FROM_NAVARRO-BARRIUSO_ET_Al_33
Genes (7): DHRS9 IL2RA OS9 SPARC ST6GAL1 THBS1 VEGFA
